Source: Rummagene, which extracts columns of genes from supplementary tables. Genes are given as human symbols even where the study used another organism, and not in the table's order.

Genes (8): AKAP13, C8A, GRIA2, IL10RB, LDLRAD4, OR2A25, ST8SIA6, VRK3
Column: 13040_2024_392_MOESM1_ESM.pdf-2-Unnamed_2

Genes (8): CATSPER4, COL1A2, FAT1, MDGA2, RALGAPA2, RBBP4, USP6NL, WIPF2
Column: 13040_2024_392_MOESM1_ESM.pdf-2-Unnamed_3

Genes (10): C12orf42, CNTNAP2, DCT, MAPRE3, MIS18BP1, NRIP1, NRXN1, PI15, SAAL1, TRIP4
Column: 13040_2024_392_MOESM1_ESM.pdf-3-Unnamed_2

Genes (10): ABCG1, BTBD8, C2orf15, LRRTM4, MTMR10, PAFAH1B1, PHYHIPL, SCGB2B2, SEMA4B, TTC32
Column: 13040_2024_392_MOESM1_ESM.pdf-3-Unnamed_3

Genes (6): ANTXR1, C1orf141, CSMD1, OLFML2B, SORCS2, THUMPD2
Column: 13040_2024_392_MOESM1_ESM.pdf-4-Unnamed_2

Paper: PMC11460193
